Paper: PMC12027761
Gene lists read by software from the paper's tables and supplementary files (Rummagene). Names were converted to human gene symbols, whatever the organism studied; row order is not kept.

Column: ijms-26-03706.nxml-Table_2-Enzyme
Genes (6): ACMSD, IDO1, IDO2, KMO, KYNU, QPRT
